Paper: PMC11468207
Source: Rummagene, which extracts columns of genes from supplementary tables. Genes are given as human symbols even where the study used another organism, and not in the table's order.

Column: 13059_2024_3413_MOESM2_ESM.xlsx-S1-Unnamed_2; 13059_2024_3413_MOESM2_ESM.xlsx-S10-Table_S10_List_of_cancer_genes_used_for_mutation_detection
Genes (50): APC, ARID1A, ASXL1, ATM, ATRX, BAP1, BRAF, BRCA2, CBL, CDH1, CDKN2A, CEBPA, CFB, CREBBP, CTCF, CTNNB1, DNMT3A, EGFR, EZH2, FBXW7, FLT3, GATA3, IDH1, IDH2, KRAS, MAP3K1, MTOR, NAV3, NCOR1, NF1, NOTCH1, NPM1, NRAS, PBRM1, PIK3CA, PIK3R1, PTEN, RB1, RUNX1, RUNX2, SETD2, SRSF2, STAG2, TAF1, TCF24, TET2, TP53, UBA1, VHL, ZNF444

Column: 13059_2024_3413_MOESM2_ESM.xlsx-S3-Table_S3_List_of_the_911_False_positive_mutations_calls
Genes (43): APC, ARID1A, ASXL1, ATM, ATRX, BAP1, BRAF, BRCA2, CDH1, CDKN2A, CEBPA, CREBBP, CTCF, CTNNB1, DNMT3A, EGFR, EZH2, FBXW7, FLT3, GATA3, IDH1, IDH2, KRAS, MTOR, NCOR1, NF1, NOTCH1, NPM1, NRAS, PBRM1, PIK3CA, PIK3R1, PTEN, RB1, RUNX1, SETD2, SRSF2, TAF1, TET2, TP53, UBA1, VHL, ZNF444

Column: 13059_2024_3413_MOESM2_ESM.xlsx-S4-Table_S4_Subset_of_78_putative_false_positive_mutations_reanalysed_with_CRAC_or_countTags
Genes (28): APC, ARID1A, ASXL1, ATM, CDH1, CDKN2A, CREBBP, CTNNB1, DNMT3A, EGFR, EZH2, FBXW7, GATA3, IDH2, KRAS, MTOR, NCOR1, NF1, NOTCH1, NPM1, NRAS, PBRM1, PTEN, RB1, RUNX1, SETD2, TP53, VHL

Column: 13059_2024_3413_MOESM2_ESM.xlsx-S5-Table_S5_Subset_of_44_putative_FP_mutations_analyzed_at_the_DNA_level_by_WES_data
Genes (19): ARID1A, ATM, BRAF, CDH1, CDKN2A, CREBBP, CTNNB1, EZH2, FBXW7, FLT3, IDH2, KRAS, MTOR, NRAS, PTEN, RUNX1, SRSF2, TP53, UBA1
